Paper: PMC6668760
Gene lists read by software from the paper's tables and supplementary files (Rummagene). Names were converted to human gene symbols, whatever the organism studied; row order is not kept.

Column: GHFBB-12-254.nxml--DN
Caption: on CC are tabulated in the table 2. As it is shown in the **table 3**  Bottlenecks nodes, which are common top nodes, based on stress. LRP5 is common in BC, CC, S groups. VEGFA is common between all groupsLRP5RABGEF1BCAS2DYRK1BAOC3RABL2ACRTAPVEGFASPOPL
Genes (9): SPOPL RABGEF1 AOC3 LRP5 DYRK1B RABL2A VEGFA BCAS2 CRTAP
